Paper: PMC9485165
Gene lists read by software from the paper's tables and supplementary files (Rummagene). Names were converted to human gene symbols, whatever the organism studied; row order is not kept.

Column: main.nxml--Gene; mmc1.docx-1-Gene
Caption: Multimedia component 1
Genes (6): CR1 PSEN2 ACE ADAM10 PLD3 TREM2
